Paper: PMC10666181
Source: Rummagene, which extracts columns of genes from supplementary tables. Genes are given as human symbols even where the study used another organism, and not in the table's order.

Column: Table2.XLSX-Table_S2-Table_S2_The_gene_mutated_frequency_of_breast_cancer_patients_with_rare_mutated_alles_0_05_AF_in_1000g_ESP_and_ExAC_database
Caption: Click here for additional data file
Genes (51): CDH1, CDKN1C, CDKN1B, RAD51C, ATM, BLM, BRIP1, MUTYH, TSC1, POLE, MSH2, CHEK2, CDK12, MLH1, STK11, RB1, PMS1, BMPR1A, WRN, POLD1, CDKN2A, CASP10, BRCA2, MSH6, NBN, FLCN, BRCA1, NF1, AXIN2, DICER1, ALK, XPC, EPCAM, TP53, VHL, ERCC3, MSH3, RAD51D, APC, MLH3, XPA, TSC2, BARD1, ERCC4, BAP1, ATR, PALB2, PMS2, PTEN, DDB2, MEN1

Column: Table1.XLSX-Table_S1-Table_S1_Gene_list_of_the_3_panels
Caption: Click here for additional data file
Genes (21): STK11, TSC2, VHL, APC, BRCA1, MLH3, CDK4, PTEN, CDKN2A, TP53, TSC1, MSH2, CHEK2, ATM, MLH1, PMS2, XPC, MSH6, RB1, BRCA2, SMAD4

Column: Table1.XLSX-Table_S1-Unnamed_1
Caption: Click here for additional data file
Genes (37): NBN, APC, BMPR1A, CDKN2A, PALB2, WRN, BRCA2, XPA, XPC, TSC1, CDK4, POLE, STK11, MSH6, EPCAM, PMS2, BLM, MSH2, PMS1, RB1, SMAD4, MLH1, TP53, FLCN, ATM, TSC2, NTHL1, CDH1, MEN1, MUTYH, VHL, POLD1, BAP1, CHEK2, BRCA1, MLH3, PTEN

Column: Table1.XLSX-Table_S1-Unnamed_2
Caption: Click here for additional data file
Genes (62): BARD1, CDKN2A, RB1, POLD1, ATM, ERCC5, ATR, TP53, PMS1, TSC2, BRCA2, HOXB13, MLH1, XPC, RAD51C, STK11, APC, NF1, CDH1, MRE11, TSC1, CDKN1B, ABRAXAS1, GREM1, DICER1, CDKN1C, BAP1, POLE, EPCAM, FLCN, ERCC3, RAD51D, FAS, PTEN, ERCC4, MSH6, CDC73, NBN, AXIN2, CHEK2, ERCC2, SMAD4, MSH2, CDK4, XPA, CDK12, VHL, MSH3, NTHL1, BRIP1, DDB2, BRCA1, BLM, MLH3, BMPR1A, WRN, CASP10, MUTYH, ALK, MEN1, PALB2, PMS2

Column: Table3.XLSX-Sheet1-Table_S3_Variants_of_uncertain_significance_variants_identified_in_multi-gene_panel_testing
Caption: Click here for additional data file
Genes (39): PALB2, XPA, CHEK2, BRCA2, STK11, POLE, MUTYH, MLH3, DICER1, ATM, ALK, AXIN2, TSC1, CDH1, BARD1, PMS2, CDKN2A, ERCC4, BRCA1, MSH3, MSH2, FLCN, WRN, TP53, TSC2, BLM, XPC, CDKN1B, POLD1, BMPR1A, ATR, RAD51C, MLH1, NBN, CASP10, APC, PTEN, MSH6, ERCC3
